Paper: PMC4822961 (part 1 of 2)
Gene lists read by software from the paper's tables and supplementary files (Rummagene). Names were converted to human gene symbols, whatever the organism studied; row order is not kept.

Column: pone.0152342.s011.xls-SensitivityAnalysis-Annotation
Caption: more datasets. The list of genes resulting when removing different regions are given in **S9 Table**  Result of the Sensitivity Analysis.Sensitivity of the Coloured (α,β)-k results to the suppression of one or two region’s data. In the table, common probes between the results of Coloured (α,β)-k for the five regions, and when the EC, the HIP or both MTG+PC regions are excluded from the data.(XLS)  Click here for additional data file
Genes (1287): AAK1, AARS1, ABAT, ABCC10, ABHD18, ABHD2, ACAA1, ACACB, ACAT1, ACBD5, ACOT7, ACSL3, ACSL6, ACTG1, ACTMAP, ACTN2, ACTR1A, ADAM33, ADCY1, ADD3, ADI1, ADRB1, ADSL, AFF1, AFTPH, AGAP3, AGAP4, AGFG2, AGPAT3, AHR, AIMP2, AJAP1, AK3, AK4, AKAP10, AKAP13, AKAP8L, AKIRIN2, AKR1B1, AKT2, AMBRA1, AMD1, AMIGO1, AMN1, AMPD2, AMPH, ANAPC13, ANAPC16, ANAPC5, ANGPT1, ANK2, ANK3, ANKDD1A, ANKMY2, ANKRD10, ANKRD11, ANKRD12, ANKRD13A, ANKRD13D, ANKRD34A, ANKRD40, ANKRD50, ANKS1B, ANP32B, ANTKMT, AP1M1, AP2A1, AP2A2, AP2S1, AP3D1, APC, APLP2, APOC1, AQP1, ARHGAP21, ARHGAP32, ARHGEF1, ARHGEF10L, ARHGEF18, ARHGEF40, ARHGEF7, ARHGEF9, ARID5B, ARIH1, ASAH2B, ASH1L, ASMTL, ASNS, ATAD1, ATF6, ATIC, ATMIN, ATP1A1, ATP1A2, ATP1A3, ATP2B2, ATP5F1B, ATP5F1C, ATP5IF1, ATP5MC1, ATP5MJ, ATP5PO, ATP6V0C, ATP6V0E1, ATP6V1C1, ATP6V1D, ATP6V1E1, ATP6V1G1, ATP9A, ATP9B, ATR, ATRNL1, AZI2, B2M, B3GAT2, BAALC, BABAM1, BABAM2, BACE1, BACE2, BAZ1A, BCCIP, BCL10, BCL6, BCLAF1, BEND5, BHLHE41, BICRAL, BIN1, BLCAP, BLMH, BLOC1S5, BLVRA, BLVRB, BMP2K, BMS1, BOD1, BRD7, BRD9, BRPF1, BTBD10, BTF3, BTN2A1, BUB3, BUD31, C10orf67, C11orf96, C2orf80, C3orf38, C3orf70, C5orf22, C5orf24, CACNA1A, CACNA1C, CACNB2, CADPS, CALCOCO2, CALM3, CAMTA1, CAP1, CAP2, CAPN1, CAPNS1, CAPRIN1, CAPRIN2, CAPZB, CASP6, CAV2, CBFA2T2, CBL, CBR4, CC2D1A, CCAR1, CCDC117, CCDC163, CCDC28A, CCDC85C, CCDC88A, CCKBR, CCNDBP1, CCT2, CCT7, CD200, CDADC1, CDAN1, CDC123, CDC16, CDC37, CDC37L1, CDH12, CDH2, CDHR3, CDK10, CDK2AP1, CDK7, CDKN2C, CEBPB, CELF4, CEP170B, CEP295, CEP41, CEP85L, CEP97, CERS1, CETN2, CFAP46, CFAP68, CFDP1, CFL2, CFLAR, CHCHD1, CHCHD10, CHCHD6, CHD4, CHD5, CHD9, CHERP, CHGB, CHI3L1, CHKA, CHMP2A, CHRM1, CHRNB2, CHST12, CIRBP, CIT, CKAP5, CLCN7, CLDN15, CLEC2L, CLIP1, CLTA, CLU, CMBL, CMTM7, CNOT10, CNOT3, CNRIP1, CNTRL, COA1, COA3, COA8, COL22A1, COL27A1, COL4A2, COL5A3, COMMD3, COPS2, COPS5, COPS8, COPZ1, COQ9, COXFA4, CPEB3, CPM, CPSF3, CRAMP1, CRB2, CRBN, CRCP, CRIM1, CRLS1, CRMP1, CRYBA2, CSE1L, CSK, CSNK1A1, CSNK1G2, CSNK2B, CSPP1, CSRNP1, CTNNB1, CTSB, CTTN, CUEDC2, CUL1, CUL3, CUTA, CWC27, CWF19L2, CYB561, CYFIP2, DAAM1, DCAF8, DCHS1, DCTN2, DCTN6, DCUN1D1, DDR2, DEGS1, DENND2A, DENND5A, DENR, DEPDC1, DGKG, DGLUCY, DGUOK, DHCR24, DHFR, DHFR2, DHRS7B, DIP2A, DIRAS1, DIS3L2, DLD, DLG3, DMAC1, DMPK, DNAH9, DNAJA4, DNAJC1, DNAJC18, DNAJC5, DNAJC6, DNAJC7, DNAJC8, DNASE1, DNM3, DOCK3, DOK3, DPCD, DRAM2, DRC11, DTD1, DTNA, DTYMK, DUT, DVL1, DVL2, DYNC1H1, DYNC1I1, DYNC2LI1, DYNLL1, DZIP3, EAPP, EBNA1BP2, ECPAS, EEF1B2, EEF1D, EFCAB7, EFHD1, EFNA5, EGFR, EGLN1, EGR1, EHMT1, EIF2B1, EIF3B, EIF3F, EIF3H, EIF3K, EIF4A1, EIF4H, EIF5B, ELAVL3, ELAVL4, ELK4, ELMO1, EMC3, EMC4, EMC9, EML3, EMP1, ENC1, ENGASE, ENO2, ENSA, ENTR1, EP400, EPB41L3, EPC1, EPHA4, EPHB6, EPM2AIP1, EPS15L1, ERBIN, ERC2, ERCC1, ERCC3, ERLEC1, ERP29, ESAM, ESD, EWSR1, FAF1, FAHD2A, FAM131A, FAM161B, FAM162A, FAM168B, FAM20B, FAM217B, FAM220A, FAR2, FARSB, FASTK, FBRSL1, FCHSD2, FDFT1, FGD4, FGF1, FH, FHOD3, FIBP, FNDC4, FNIP1, FRMD8, FUCA1, FYN, G3BP1, GAB2, GABBR1, GABBR2, GABRA4, GABRD, GABRG2, GAK, GALNT15, GALNT18, GAREM2, GAS2L1, GATB, GBP1, GDF11, GDI2, GFM2, GGA3, GHITM, GJC1, GKAP1, GLG1, GLIS1, GLOD4, GLRB, GLS, GLS2, GLYR1, GNAQ, GNB1L, GNG2, GNPTAB, GOLGA2, GOLGA5, GOLGA7, GOLGA8B, GOLGB1, GOT1, GOT2, GPER1, GPHN, GPHRA, GPR158, GPRASP1, GPRASP2, GPRC5B, GRB10, GRHPR, GRPEL1, GRSF1, GSS, GSTA4, GTF2B, GUCY1A1, H4C3, HABP4, HAUS2, HBP1, HBS1L, HCFC1, HCLS1, HEATR5B, HIC2, HIF3A, HIKESHI, HIPK2, HIVEP3, HMG20A, HMGN2, HNRNPA3, HNRNPUL1, HSP90AA1, HSP90AB1, HSP90B1, HSPA12A, HSPA1A, HSPA8, HTR2A, HVCN1, IAH1, IARS2, ICA1, ID2, ID3, IDH3A, IDH3B, IDH3G, IFNAR2, IFT43, IL6ST, IMMT, IMP3, IMPDH2, INA, ING5, IPO5, IQGAP1, IQSEC1, IRF2BP2, IRGQ, ITFG1, ITGB1BP1, ITGB8, ITM2B, ITPKB, ITPR2, ITPRIPL2, JADE1, JAK1, JUND, KANK2, KANSL1, KARS1, KASH5, KATNBL1, KCNE4, KCNIP4, KCNJ16, KDM1A, KDM2A, KDM4B, KDM5A, KDM5B, KDM6B, KDSR, KHNYN, KHSRP, KIAA0513, KIF1A, KIF1B, KIF5B, KIFC2, KIZ, KLC1, KLC2, KLF15, KLF7, KLHL17, KLHL21, KLHL24, KLHL42, KLHL7, KMT2C, KMT2D, KMT5B, KTN1, L1CAM, LAMB1, LARGE1, LARP1B, LARS1, LATS2, LCOR, LDHA, LDHB, LEPROTL1, LETMD1, LGALS8, LIFR, LIMA1, LIN7B, LIN7C, LMF2, LMNA, LMO4, LPL, LRATD2, LRPPRC, LRRC47, LRRC8B, LRRFIP1, LSM12, LSM14A, LSM7, LTA4H, LUC7L3, LYRM9, LYST, LZTS2, M6PR, MACF1, MADD, MAEA, MAFF, MAGED1, MAGED2, MAGI3, MAML1, MANBAL, MANEAL, MAP1A, MAP1LC3B, MAP1S, MAP2K3, MAP3K20, MAP7D2, MAPK14, MAPK9, MAPKBP1, MAPT, MAZ, MCAT, MCM3AP, MCTS1, MDH2, MDP1, ME3, MED13, MED13L, MED14, MED16, MED21, MED25, MFF, MFHAS1, MGAT4B, MIB1, MICU1, MINDY1, MKKS, MKLN1, MKNK1, MMADHC, MMP12, MNAT1, MNT, MOAP1, MOB3C, MORC2, MOSMO, MPP1, MPV17, MRPL13, MRPL15, MRPL18, MRPL32, MRPL36, MRPL37, MRPL40, MRPL41, MRPL43, MRPL55, MRPL9, MRPS21, MRPS23, MRPS30, MRPS5, MRPS9, MTHFD1, MTHFR, MTMR4, MTO1, MTPAP, MTREX, MTUS1, MUC1, MVK, MYBPC1, MYCBP2, MYG1, MYH10, MZF1, MZT2B, N4BP1, NACC2, NADK2, NAE1, NAMPT, NAP1L1, NAPG, NAV1, NAV2, NBAS, NCALD, NCBP2AS2, NDC1, NDFIP1, NDN, NDRG4, NDUFA1, NDUFA2, NDUFA6, NDUFA9, NDUFAB1, NDUFAF7, NDUFB10, NDUFC2, NDUFS3, NDUFS8, NEDD1, NEK1, NELL2, NENF, NEO1, NFASC, NFAT5, NFATC2IP, NFIA, NFIB, NFIC, NFKBIA, NFS1, NGDN, NHP2, NIF3L1, NIPSNAP1, NKRF, NLN, NME4, NME7, NMNAT2, NMT2, NOAZFP, NOP56, NOTCH2, NPAS3, NQO2, NR2F2, NR4A2, NRDC, NRG2, NRGN, NRM, NRN1, NSA2, NSD1, NSD3, NSG2, NSL1, NTPCR, NUCKS1, NUDT7, NUMA1, NUMBL, NUP133, NUP214, NUP43, NUP50, OCA2, OCIAD1, OPA1, OPN3, OR4D2, ORAI2, ORAI3, ORC5, ORMDL1, OSBPL7, OTUB1, PABIR1, PACSIN1, PAFAH1B1, PAIP2, PALD1, PARD3, PARD3B, PARK7, PARL, PARP10, PARP11, PARP12, PCDHGA4, PCSK2, PCSK5, PCSK7, PDCL, PDE4DIP, PDGFA, PDHA1, PDK3, PDZD11, PDZD2, PEBP1, PFDN4, PFDN5, PFKFB3, PFKM, PFN2, PGAP4, PGGHG, PHB1, PHF2, PHF6, PHTF1, PHYKPL, PI4KA, PIAS4, PIDD1, PIK3C2A, PIM3, PIP4K2A, PITHD1, PITPNA, PITRM1, PLEKHB2, PLEKHM1, PLK2, PLOD1, PMPCA, PNISR, PNKD, PNMA8A, PNN, PODNL1, POLR1G, POLR2C, POLR3H, POP4, POU3F2, PPA2, PPARD, PPEF1, PPFIA1, PPIA, PPIC, PPIH, PPM1A, PPME1, PPP1R11, PPP2CA, PPP2R1A, PPP2R2C, PPP2R2D, PPP3CB, PPP6R2, PRC1, PRDM2, PRELID3A, PREP, PRF1, PRKAB2, PRKAR2A, PRKCA, PRKCE, PRKCZ, PRKG1, PRMT8, PRPF4, PRR11, PRSS3, PRUNE1, PSAT1, PSENEN, PSMA1, PSMA5, PSMB1, PSMB2, PSMB4, PSMB5, PSMB6, PSMB7, PSMC2, PSMC3, PSMC5, PSMD1, PSMD11, PSMD14, PSMG1, PSMG3, PSPH, PTAR1, PTBP1, PTCD1, PTEN, PTMA, PTP4A1, PTP4A2, PTPN13, PTPN2, PTPN3, PTPRA, PTPRD, PTPRM, PTPRN2, PUM2, PYGB, QKI, RAB11FIP3, RAB14, RAB18, RAB22A, RAB2A, RAB33A, RAB3GAP1, RABEP1, RABGEF1, RABGGTB, RAC1, RAI1, RAI2, RAN, RAP1GAP, RAP1GDS1, RAPGEF5, RARS1, RASEF, RB1, RBBP4, RBFA, RBM12, RBM17, RBM27, RBM39, RBMS2, RBMS3, RBMY1A1, RCOR3, RECQL, REEP1, REPS1, REV3L, RGS4, RHOQ, RIMS1, RLIM, RNASEH2C, RND1, RNF187, RNF4, RNF8, RNMT, RO60, RORA, RPA1, RPH3A, RPL15, RPL17, RPL27A, RPL3, RPL4, RPL7A, RPS11, RPS3A, RPS6KC1, RPS7, RRAGA, RREB1, RRP36, RTL8C, RTN1, RTN3, RTN4IP1, RTRAF, RUFY3, RWDD2A, S100B, S100PBP, SAE1, SAFB2, SAMM50, SAP18, SASH1, SAV1, SBF2, SCAF11, SCAF4, SCAI, SCAMP1, SCAMP2, SCARB2, SCCPDH, SCD, SCN2A, SCN2B, SDHB, SDR16C5, SEC11A, SEC22C, SEC62, SECISBP2L, SELENOI, SEMA3F, SEMA4C, SERP2, SERPINB6, SESTD1, SET, SF3B5, SFI1, SFPQ, SFSWAP, SGCB, SGIP1, SGPL1, SGPP2, SGSM2, SGSM3, SH3BP5, SH3GLB2, SHANK2, SHROOM1, SIK3, SKI, SKIL, SLC16A14, SLC16A6, SLC17A7, SLC1A2, SLC1A6, SLC22A3, SLC25A12, SLC25A14, SLC25A16, SLC25A28, SLC25A29, SLC25A37, SLC25A4, SLC25A42, SLC25A46, SLC25A48, SLC25A5, SLC32A1, SLC35E2B, SLC35F3, SLC38A2, SLC39A9, SLC44A1, SLC5A3, SLC60A1, SLC7A14, SLC7A2, SLCO3A1, SLF2, SLIT2, SMAD1, SMAD5, SMARCA2, SMARCA4, SMARCC1, SMG5, SMIM19, SMO, SMURF2, SMYD2, SMYD3, SNAPC5, SND1, SNRNP48, SNRPA1, SNRPB2, SNRPN, SNU13, SNW1, SOAT1, SOCS7, SORBS1, SP4, SPAG7, SPAG9, SPATS2L, SPCS1, SPG21, SPG7, SPIN3, SPINT2, SPIRE2, SPOCK1, SPPL3, SPTAN1, SRCIN1, SREBF2, SRGAP1, SRP54, SRP72, SRPRB, SRR, SRRM2, SRRT, SRSF11, SRSF2, SRSF4, SST, SSU72, ST8SIA5, STAT2, STAU2, STK24, STK35, STMN1, STMN2, STMN4, STS, SUMO1, SUPT7L, SV2B, SYS1, SYTL2, TAF15, TAF1D, TAF3, TAF9B, TAFA1, TALDO1, TAP1, TBC1D7, TBCB, TBK1, TBXT, TCF12, TCF25, TCF3, TCF4, TDRD3, TERF2IP, TET2, TFE3, TFEB, TFRC, TGFBR3, TGS1, THRA, THRAP3, THSD7A, THTPA, THUMPD3, THYN1, TIMMDC1, TJAP1, TLE4, TM2D2, TMBIM4, TMCC1, TMEM106A, TMEM106C, TMEM205, TMEM43, TMEM59, TMEM9, TMEM94, TMEM97, TMSB10, TNFRSF10D, TNK2, TNNI3K, TNPO1, TNPO2, TOB1, TPM1, TPM3, TPRG1L, TRAK1, TRAP1, TRAPPC10, TRAPPC12, TRAPPC2L, TRAPPC5, TRIM14, TRIM33, TRIM37, TRIM44, TRIM46, TRIM8, TRIM9, TRIOBP, TRIR, TRMT5, TRPS1, TRUB1, TSG101, TSN, TSPAN31, TSPAN5, TSPAN7, TSPYL5, TSR2, TTC19, TTC27, TTC3, TTLL12, TUBA1B, TUBA1C, TUBA4A, TUBB, TUBB3, TUBB4B, U2AF1, U2AF2, UBE2I, UBE2N, UBE2QL1, UBE2W, UBE2Z, UBE3A, UBN2, UCHL1, UEVLD, UGP2, UHRF1, UNG, UPRT, UQCRB, UQCRC2, UQCRFS1, UROS, USF3, USP14, USP42, USP53, USP54, USP7, UTP18, UTP4, VAMP7, VCAN, VCP, VDAC2, VDAC3, VEGFA, VPS13C, VPS29, VPS33B, VPS35, VPS35L, VPS45, VPS51, VPS8, VSNL1, VTI1A, WARS1, WAS, WASHC3, WDR1, WDR54, WDR7, WDR81, WIZ, WNK1, WWC1, YAP1, YLPM1, YPEL5, YTHDC1, YTHDF2, YWHAQ, YWHAZ, YY1AP1, ZBED5, ZBED6, ZBTB20, ZBTB35, ZBTB47, ZBTB7A, ZC3H11A, ZC3H15, ZC3H7B, ZCCHC17, ZDHHC21, ZEB2, ZFAND6, ZFP91, ZFR, ZNF148, ZNF213, ZNF230, ZNF264, ZNF32, ZNF37A, ZNF415, ZNF423, ZNF449, ZNF503, ZNF512, ZNF516, ZNF528, ZNF561, ZNF562, ZNF580, ZNF609, ZNF618, ZNF652, ZNF706, ZNF710, ZNF721, ZNF777, ZNF785, ZNF827, ZNF83, ZNRF1

Column: pone.0152342.s007.xls-EC-Unnamed_14
Caption: genes. The heatmaps for all the regions with differentially expressed genes are given in **S5 Table**  Individual Region Signature Heatmaps.Heatmaps for the individual analysis resulting probes that have a BF-value < 0.0001, highlighted in S2 Table.(XLS)  Click here for additional data file
Genes (119): ABCC8, ABI2, ACBD5, ADGRL3, ADSL, AFF1, ANKRD10, ARHGAP32, ARLN, ATMIN, ATP2C1, AVEN, BBX, BNIP2, BRWD1, CCKBR, CDH19, CDKN2C, CEP350, CFI, CLMN, COL24A1, CRNKL1, CWC27, CWF19L2, CYP11B1, DDX39B, DNAJC8, DYNC2LI1, ECHDC1, EEF1A1, ELF2, EPRS1, EXOC3, FOLH1, FTO, GAB2, GABRB3, GDPD1, GNB1L, GPBP1L1, GPM6A, GRB10, H2AC25, HIPK2, HMOX1, INTS1, JTB, KDM7A, KIF5B, KLF6, LMO7, MAP4K4, MAST3, MLIP, MOB3B, MPHOSPH8, MS4A1, NAP1L1, NCOA3, NRCAM, NSUN6, NT5DC1, PABPN1, PHF20L1, PLPP7, POLH, PPM1K, PPP2R1B, PSTK, PTP4A2, PTPRA, PUM2, RAB22A, RANBP10, RAPGEFL1, RBM17, RO60, SCAF11, SCARB2, SEC14L1, SENP2, SERBP1, SIK2, SKP1, SLC1A4, SLC31A2, SLC38A11, SLC45A4, SMARCC2, SPTAN1, SRPRA, SRSF3, SRSF9, ST18, SYF2, SYNCRIP, SYNGR3, TAF5L, TAS2R10, TMEM129, TMEM69, TMPRSS5, TPP2, TTC3, USP16, USP36, USP47, UST, VPS13C, WBP1L, ZBED6, ZC3H11A, ZC3H14, ZFP91, ZHX1, ZNF24, ZNF286A, ZNF397

Column: pone.0152342.s007.xls-MTG-Unnamed_20
Genes (357): AAK1, ABAT, ABHD17B, ACER3, ACP1, ACTN2, ACVR1B, ADD1, ADGRB3, AGK, AJAP1, AKT3, ALDH6A1, ALS2, AMPH, ANAPC16, ANKMY2, ANKRD28, ANKRD9, APOO, ARHGAP5, ARHGEF40, ARHGEF7, ARMH4, ASNS, ATL1, ATP1A2, ATP5IF1, ATP5MF, ATP5MJ, ATP6V1D, ATP6V1G2, ATP6V1H, ATRNL1, ATRX, ATXN7L3B, BABAM2, BASP1, BBX, BCAS2, BCCIP, BTN2A1, BUD31, C12orf76, C2orf80, CACNA2D3, CADPS, CAMTA1, CAP1, CAPRIN1, CAPRIN2, CASKIN1, CDC40, CDH18, CDK13, CISD1, CLTA, CNPPD1, CNRIP1, CNST, CRYM, CTSZ, CUL3, CYFIP2, DAAM1, DBT, DCLK1, DCTN6, DDX25, DDX59, DEGS1, DGKE, DLG2, DNAJC1, DNM3, DOP1A, DPP6, DVL1, DYM, EBNA1BP2, EFCAB14, EIF4E3, ELAPOR2, EMC1, EMC3, EML6, EMX2, EPB41L4B, EPC1, ERBIN, ERC2, ERICH3, ERLEC1, EWSR1, FAM120A, FAM161B, FAM162A, FARP1, FBXL3, FGF14, FIG4, FKBP1B, FNBP1, FOXK2, FRMPD4, FTO, GABRB3, GABRG2, GAS2L1, GDA, GFM2, GLS, GLS2, GNAS, GNPTAB, GOT2, GPR158, GPRASP2, GRIA1, GRIA2, GSK3B, GSTO1, GTF2B, GTF3A, GUCY1B1, HINT1, HLF, HMGB1, HNRNPA3, HPRT1, HS6ST3, HSPA12A, IMMT, INA, IQSEC1, ITPRIPL2, JAK1, JUND, KAT6A, KATNAL1, KIAA1549L, KIF1B, KIF21A, KLF4, KLF6, KMT2C, KTN1, LARS1, LETMD1, LGALS8, LGALSL, LMTK2, LNX1, LRPPRC, LRRC4C, LSAMP, LUC7L, MAP1LC3B, MAP2K1, MAP2K4, MAP4, MAPK10, MARK3, MAST3, MCRIP2, MDM4, MEST, METTL3, MFF, MKKS, MLEC, MLIP, MLLT11, MORC2, MPP1, MRPS15, MRPS35, MSH2, MTMR4, MTX2, MYO10, NAP1L5, NASP, NAV3, NDFIP2, NDUFA1, NEFH, NELL2, NETO1, NFATC2IP, NFIA, NIPBL, NPTX2, NREP, NRN1, NRXN3, NSL1, NT5DC3, NUCKS1, NUMBL, NVL, OCIAD1, OGT, OMG, ORMDL1, PABPN1, PACS2, PAK1, PALLD, PARP2, PBX2, PDHB, PDLIM5, PEX13, PFN2, PGAP4, PGM2L1, PHLPP2, PITRM1, PML, PNISR, PNMA2, PNMA8A, POLDIP3, POLR3C, PPARD, PPFIA2, PPME1, PPP3CA, PPP3CB, PRDM2, PRKCB, PRUNE2, PSMA1, PSMD4, PTER, PTMA, PTPRD, PTPRN2, PTPRR, PTRH2, PUM2, QKI, R3HDM1, RAB22A, RAB2A, RAB6A, RAB6B, RABGEF1, RAC1, RASSF4, RBFOX1, REEP1, REPS2, RGS4, RIMS3, RNF41, RNF8, RPF1, RPS6KA2, RTN1, RTN3, RUFY3, RWDD2A, SAT1, SBF2, SCAMP1, SCG5, SCN2B, SCN3B, SEC11A, SEC62, SECISBP2L, SEMA4F, SENP5, SH3GL2, SH3RF1, SHISAL1, SIK3, SLC17A7, SLC25A12, SLC25A36, SLC25A4, SLC35E1, SLC39A10, SLC6A15, SLC9A6, SMAD1, SMAD5, SMURF2, SNCA, SORT1, SPAG9, SPG21, SPIN1, SPINT2, SPOCK1, SRGAP1, SRRT, SRSF2, SSX2IP, ST6GALNAC5, ST8SIA3, STEAP2, STMN1, STMN2, STS, SUCLG1, SUPT7L, SV2B, SYN2, SYNE1, SYT1, TACC1, TAF1D, TAF9, TAFA5, TANC1, TCF4, TERF2IP, TLN2, TM2D3, TMSB10, TNPO1, TRA2B, TRIM37, TRIP12, TTC1, TTC3, TTYH2, TUB, UNC13A, UQCRH, USP14, USP25, VOPP1, VPS35, VPS41, VPS50, VPS54, VSNL1, VXN, WDR7, WIPI2, WIZ, XRN1, YJEFN3, YPEL5, YWHAZ, ZBTB33, ZMIZ2, ZNF362, ZNF462, ZNF512, ZNF566, ZNF721, ZNF777

Column: pone.0152342.s007.xls-PC-Unnamed_15
Genes (175): ABR, ACTG1, ADD1, ADRA1A, AGPAT1, ANAPC5, ANXA11, AREL1, ARF1, ATP5F1A, ATP5PB, ATP5PO, ATXN7L3B, BLCAP, BLVRA, CAMK2D, CCSER2, CDC16, CHMP2A, CIAO2B, CLTA, CLU, CNOT3, COQ9, COX4I1, COX5B, CSRNP1, CUL1, CUL3, CXXC1, DBT, DDX59, DECR1, DEMA1, DMAP1, DPP8, DYNC1H1, ECHDC1, EHBP1, EIF3H, EIF4ENIF1, ELAVL3, ELF2, ELP1, EPG5, EXOC2, EXT2, FAM120AOS, FAM220A, FEZ2, GABARAPL2, GALNT17, GHRH, GID8, GLRB, GNAS, GNPTG, GOLGA8B, GPX3, H3-3B, HACD3, HDDC2, HSD17B7, IL5RA, IMMT, INPP5E, KCNB1, KDELR2, KIAA0753, KMT2A, KPTN, LAMP1, LIPA, LMBRD1, LRPPRC, LYZL4, MAF, MAP2K5, MAPT, MAU2, MBP, MCM3AP, MICU1, MPP1, MTMR4, MTX3, MYH10, MYO9A, NACA, NGDN, OGA, OMG, P4HTM, PACS2, PARK7, PARP2, PCSK2, PFDN5, PIGY, PITRM1, PODNL1, PPIA, PPME1, PPP1R11, PRDX1, PRRC2B, PSMB1, PSMD12, PURB, RAB24, RABEP1, RFC2, RGS10, RIOK3, RNF13, RPL14, RPL15, RPL29, RPL4, RPUSD3, SAFB2, SCD5, SEC11C, SETD5, SEZ6L2, SGSM3, SKI, SLC16A6, SLC25A29, SLC35G2, SLC38A1, SLC39A9, SLC3A2, SMARCA4, SORL1, SPATS2L, SPG21, SPPL2B, SRSF7, STUB1, SYT5, TBCB, TBL1XR1, TCAP, TCF25, THAP12, THYN1, TMX4, TOLLIP, TRAF7, TRAPPC12, TRIM8, TRO, TSC1, TSN, TSPAN3, TSPAN31, TUBA1B, UBC, UBE2H, UBE3A, UFC1, UPF3A, UQCRC2, USP36, WNK1, XRCC5, XRCC6, ZBTB35, ZFR, ZNF333, ZNF415, ZNF652, ZNF706, ZNF827

Column: pone.0152342.s007.xls-SFG-Unnamed_17
Genes (55): ACSL6, ANKH, ATP9A, ATXN7L3B, BCL2L11, BRD2, CASD1, CCDC85C, CRYM, CYLD, DCTD, DGKG, DNAJC18, DNAJC5, DYNC2LI1, ECHDC1, EIF2S1, FAM162A, FAM20B, FBRS, GNL1, HDLBP, HUNK, IL6ST, IVD, KLHL21, LARP4B, MRPS25, NCAM1, NDRG4, NMNAT2, PARN, PDHA1, PEX19, PLPBP, PNISR, PRDM2, PRPF19, PRPF4, PRPS1, PTMA, PTPRM, RABEPK, RABGEF1, RALYL, REEP1, SCFD2, SMG6, SPOCK1, SSH3, STK35, STX7, SYN2, ZNF37A, ZNF395

Column: pone.0152342.s007.xls-VCX-Unnamed_15
Genes (15): ACSL6, BLOC1S6, DDX50, ETV6, HMGN2, LRFN4, PMS1, RAB14, SYNJ2, TFE3, TFG, TRMT5, UFL1, ZNF267, ZNF91

Column: pone.0152342.s004.xls-VCX-Symbol
Caption: related with AD. The list of genes related with each region is given in **S2 Table**  Individual Region (α,β)-k Signatures.The Individual (α,β)-k analysis signature result for EC, HIP, MTG, PC, SFG and VCX region. For each signature, the features with Bonferroni corrected p-value < 0.0001 are highlighted.(XLS)  Click here for additional data file
Genes (1531): A1BG, A2ML1, ABCB11, ABCD1, ABHD1, ABHD15, ABHD8, ABLIM1, ABO, ABTB1, ACACB, ACADSB, ACAP3, ACAT1, ACBD3, ACER3, ACSL6, ACTG1, ACTN4, ACTR1A, ACVR2B, ACVRL1, ADA, ADAM11, ADAM28, ADAMTS12, ADAMTSL1, ADAT2, ADCY1, ADCYAP1, ADIG, ADSL, AEBP1, AFF1, AGAP3, AGBL5, AGK, AIG1, AIMP2, AJAP1, AK2, AK4, AKAP14, AKIRIN2, AKT1, AKT3, ALDH3B2, AMACR, AMBP, AMBRA1, AMD1, AMPD2, ANAPC10, ANAPC13, ANAPC5, ANHX, ANK1, ANK3, ANKH, ANKRD1, ANKRD10, ANKRD40, ANKRD50, ANP32E, ANPEP, ANXA11, AP1S3, AP3B2, AP5S1, APC, APEX1, APH1B, APOC1, APOL6, AQP4, ARAP1, ARFRP1, ARHGAP22, ARHGAP35, ARHGAP5, ARHGEF7, ARHGEF9, ARL1, ARL4C, ARL6IP1, ARL8A, ARLN, ARMC1, ARMC7, ARMC8, ARMCX4, ARMCX5, ARPC2, ARPP19, ARRDC3, ARSB, ARSD, ASAH1, ASAH2B, ASIC1, ASNS, ASTN2, ASXL3, ATAD3B, ATF5, ATF6, ATF6B, ATG5, ATM, ATP1B3, ATP2A2, ATP5IF1, ATP6V0E1, ATP6V1G1, ATXN10, ATXN3, ATXN7L3B, AVL9, AZGP1, AZI2, B3GALNT1, B3GAT1, B4GALT3, B9D2, BABAM2, BAD, BAG5, BATF2, BBS9, BBX, BCAS2, BCCIP, BCL11A, BCL2L13, BCLAF1, BDH2, BEND5, BEST3, BET1L, BICRA, BLMH, BLOC1S6, BMP2K, BMP8B, BMPR2, BPI, BPNT1, BRCC3, BRD10, BRD7, BRD9, BTBD6, BTBD8, BTG1, BTRC, BUB1, BUB3, C11orf58, C11orf68, C11orf87, C12orf76, C15orf40, C17orf58, C18orf21, C1orf122, C1orf21, C20orf144, C2orf80, C6, C6orf118, C9orf72, CABYR, CACNB2, CACYBP, CADPS, CALM1, CALML4, CALML6, CALY, CAMSAP2, CANX, CAPRIN1, CAPS, CAPS2, CAPZA1, CARD11, CASP12, CASP9, CASR, CBLB, CCDC117, CCDC127, CCDC134, CCDC154, CCDC38, CCDC39, CCDC50, CCDC69, CCDC85C, CCKBR, CCNF, CCNH, CCNJL, CCNT2, CCPG1, CD101, CD163, CD164, CD209, CD274, CD276, CD52, CD8B, CDC20, CDC25A, CDC27, CDC37, CDC37L1, CDC45, CDH2, CDH22, CDH23, CDH26, CDH6, CDHR3, CDHR5, CDK12, CDK2AP1, CDK2AP2, CDK6, CDKN2A, CDKN2AIP, CDS2, CEACAM8, CEP170B, CEP41, CEP70, CEP95, CERS1, CERS2, CERS4, CETP, CFAP70, CFAP90, CFB, CFL2, CFLAR, CHCHD10, CHCHD2, CHEK1, CHM, CHMP1A, CHMP2B, CHMP5, CHORDC1, CHPT1, CHRNA3, CHRNA4, CHST4, CIB2, CIRBP, CKAP5, CLCA2, CLCN3, CLDN15, CLEC12B, CLIP2, CLPTM1L, CLU, CMTM1, CMTM4, CMTM7, CMTR1, CNBD2, CNIH4, CNOT6L, CNOT7, CNOT8, CNTNAP2, COBL, COPS2, COPZ1, COQ4, COQ8A, CORO1B, CORO2A, COX11, CPEB3, CPM, CPPED1, CRB2, CREG1, CRP, CRYZL1, CSF2RA, CSGALNACT2, CSK, CSNK1A1, CSNK1G1, CST1, CSTF2, CTNS, CTSG, CXCR4, CYB561A3, CYB5A, CYB5R5, CYLC1, CYREN, CYTH3, DAB2IP, DAGLB, DAP, DAZAP2, DBNDD1, DBR1, DCAF16, DCAF4, DCDC2, DCLK1, DDR1, DDR2, DDX17, DDX18, DDX41, DDX46, DDX47, DDX50, DDX51, DECR1, DEFB129, DEFB4A, DENND5A, DENR, DET1, DFFA, DHFR, DHRS7B, DHX36, DHX40, DIMT1, DIP2A, DIXDC1, DKKL1, DLG3, DLGAP2, DMAC1, DMAC2L, DNAAF11, DNAH3, DNAH9, DNAJB9, DNAJC12, DNAJC16, DNAJC21, DNAJC4, DNAJC8, DNASE1, DNMT1, DNTTIP1, DOK3, DOT1L, DPCD, DPF3, DPH6, DPP9, DRAP1, DRC1, DRC8, DRD3, DRG2, DSE, DSEL, DTNA, DTWD1, DTX1, DTX3, DTYMK, DUS3L, DYRK2, DYRK4, EAF2, EARS2, EBNA1BP2, ECHDC2, EEF1D, EFCAB6, EGR1, EID2B, EIF3F, EIF3H, EIF3J, EIF3L, EIF3M, EIF4A1, EIF4B, EIF4G2, EIF5A, EIF5B, ELL, ELMO1, ELOF1, EMC3, EME2, EMP3, ENSA, EOLA1, EPB41L1, EPS8L1, ERAP1, ERAP2, ERBB2, ERBB4, ERBIN, ERCC3, ERI2, ERMP1, ERO1A, ESAM, ESD, ETFBKMT, ETV6, EVI5L, EWSR1, EXOC8, EXOSC1, FAHD2A, FAM110C, FAM114A2, FAM124A, FAM149A, FAM149B1, FAM185A, FAM217B, FAM219B, FAM78A, FANCB, FANCE, FBXL2, FBXL22, FBXO2, FBXO24, FBXO28, FBXO32, FCER2, FCHO2, FCMR, FCRL4, FEM1A, FER, FGF20, FGFR2, FHIP1A, FIBP, FIGNL1, FILIP1L, FLAD1, FLT3LG, FMO3, FOXJ3, FOXK1, FOXM1, FOXP1, FPR2, FRG1, FTO, FUCA1, FUT8, FYN, FYRD1, GABRA2, GALNT13, GALNT18, GALNT6, GAREM2, GART, GAS1, GAS2L3, GATB, GBP6, GCA, GCNT1, GDAP1, GDF11, GDF9, GDNF, GDPD5, GEMIN7, GFRA3, GGA3, GGN, GID8, GINS4, GJB5, GJC1, GLB1L2, GLDC, GLI2, GLO1, GLP1R, GLS2, GLYR1, GMNN, GNA14, GNG7, GNGT1, GNPAT, GOLGA8B, GOSR2, GPATCH2, GPBP1, GPCPD1, GPD1, GPER1, GPHN, GPR137C, GPR158, GPRASP2, GPRASP3, GPRIN1, GRIK1, GRIP1, GRK6, GRM8, GRSF1, GSDME, GSPT1, GSTM2, GTF2H3, GTPBP10, GULP1, H3C1, HACL1, HACL2, HAP1, HARBI1, HARS2, HAUS6, HBS1L, HCFC1, HCFC1R1, HCLS1, HCN2, HDDC2, HDDC3, HDGFL2, HEATR1, HEATR3, HEATR9, HECTD2, HERC3, HFE, HIC2, HIF3A, HIPK2, HIVEP2, HLA-B, HLA-DRB4, HMG20A, HMGB3, HMGCLL1, HMGCR, HMGN2, HMGXB3, HNRNPA2B1, HNRNPA3, HNRNPC, HNRNPUL1, HOXA3, HP, HPCA, HPS4, HSD17B11, HSP90AA1, HSPA5, HTATIP2, HTR1B, HTR2A, HVCN1, HYI, IBSP, ICA1, ICA1L, IER3IP1, IFIH1, IFNA8, IFNGR1, IFT27, IFT54, IFT80, IGF1, IGF2BP3, IGL, IGSF3, IL12RB2, IL17RB, IL21, IL36B, IL4, ILF3, ILRUN, IMMP2L, IMMT, INHBB, INPP5A, INTS15, INTU, IPO5, IPO8, IQCB1, IQGAP2, ISCA1, ISL1, ISM1, ISX, ISYNA1, ITGAE, ITPR3, ITPRIPL2, ITSN1, ITSN2, JADE1, JCHAIN, JMJD1C, JUND, KANSL1, KAT6A, KAZN, KBTBD7, KCNG3, KCNJ13, KCNJ16, KCNJ9, KCNK12, KCNQ5, KCTD13, KHDRBS1, KHNYN, KIAA0232, KIF3B, KIF5C, KIF6, KIR2DS4, KISS1, KLC2, KLF1, KLHL17, KLHL20, KLHL21, KLHL22, KLHL24, KLHL26, KLHL27, KLHL28, KLHL35, KLHL5, KLK8, KMT2C, KMT5A, KMT5B, KMT5C, KPNA1, KPNA6, KRIT1, KRR1, KTI12, L1TD1, LACC1, LAG3, LAMB1, LAMC3, LAP3, LAPTM4B, LARP1, LARP1B, LCE1E, LDLRAD4, LETMD1, LGALS8, LGMN, LHX2, LILRA2, LIME1, LIN7C, LMCD1, LMO3, LMO4, LPA, LPAR5, LPIN1, LRFN3, LRFN4, LRIF1, LRP1, LRP2BP, LRPPRC, LRRC43, LRRC8B, LRRC8D, LRRTM2, LSM14A, LSM14B, LSM8, LTAP1, LTO1, LUC7L2, LUM, LYPD4, LYPLAL1, LYRM1, LYSMD4, MAFB, MAGEA12, MAGEA8, MAGED2, MAGI2, MAGI3, MAGOH, MANBA, MANEA, MAP2, MAP2K2, MAP2K6, MAP3K13, MAP3K6, MAP3K9, MAPK14, MAPRE2, MAPT, MARK1, MAT2B, MATR3, MAX, MBD4, MBD5, MBP, MCF2, MCM3AP, MDM4, MDP1, MED13, MED14, MED17, MED18, MED21, MED25, MED28, MED4, MEF2C, MEOX2, MESP1, MEST, METTL14, MEX3C, MFN1, MGAT4B, MIB1, MIB2, MID1IP1, MIMS2, MIS18A, MKKS, MKLN1, MLEC, MLLT3, MMD2, MMP15, MMP16, MMRN2, MMUT, MNAT1, MOB2, MORN1, MROH2A, MRPL13, MRPL14, MRPL35, MRPL4, MRPL40, MRPL41, MRPS14, MRPS15, MRPS18B, MRPS22, MRPS30, MRPS35, MRPS6, MSH6, MSX2, MT1E, MTAP, MTDH, MTF2, MTFR2, MTHFD2L, MTHFR, MTMR1, MTMR10, MTMR9, MTO1, MTPN, MTR, MTX2, MUC4, MUC8, MVK, MXI1, MYCBP2, MYH1, MYH10, MYNN, MYORG, MYPOP, N4BP2L1, N4BP2L2, NAAA, NAMPT, NANOS3, NBEAL1, NBL1, NBPF4, NBPF8, NCAM2, NCOA3, NCR2, NCS1, NDE1, NDN, NDRG3, NDUFA10, NDUFAF6, NDUFB10, NDUFB5, NDUFS1, NECAB2, NEK1, NEK4, NELFA, NELL1, NEURL1, NEURL4, NF1, NF2, NFAT5, NFE2L2, NFIC, NFX1, NFYA, NFYB, NGDN, NHLRC3, NIF3L1, NIN, NIPBL, NKAPD1, NKD2, NKRF, NKX2-3, NLRP1, NLRP3, NMNAT2, NNAT, NOB1, NOP16, NOP56, NOS1, NOX1, NPAS2, NPAS3, NPY2R, NR6A1, NRF1, NRIP1, NRIP2, NRIP3, NRP2, NRXN3, NT5C1B, NT5DC1, NT5DC2, NT5E, NTNG2, NTPCR, NTRK3, NUCKS1, NUDT3, NUDT6, NUFIP2, NUP133, NUP155, NUP214, NUP54, NUP98, NYNRIN, ODR4, OGA, OGDH, OGFOD1, OLAH, ONECUT2, ONECUT3, OPA1, OPHN1, OR10H2, OR14J1, OR2H2, OR4D2, OSCAR, OXA1L, OXSM, P2RY12, PA2G4, PAAF1, PABIR1, PABPC1, PAPPA, PARPBP, PARVB, PASK, PATJ, PAWR, PBRM1, PCDHA2, PCDHA3, PCDHGA9, PCGF3, PCGF5, PCIF1, PCNA, PCNX1, PCSK6, PCSK7, PCYOX1, PDE4DIP, PDE6D, PDE8A, PDGFA, PDGFD, PDHA1, PDLIM7, PEA15, PEAK1, PECAM1, PEF1, PERP, PES1, PFDN4, PFDN5, PGAP1, PGGHG, PGLS, PGM3, PGP, PGRMC2, PHACTR1, PHAF1, PHETA1, PHF2, PHF3, PHKA2, PHLDA1, PHOX2A, PHYH, PHYKPL, PIGC, PIGF, PIGR, PIGY, PIK3C3, PIK3R1, PIWIL2, PKP3, PLA1A, PLAGL1, PLD1, PLEKHA6, PLEKHH2, PLEKHH3, PLK2, PLXDC2, PMS1, PNKD, PNMA3, PNMA8A, POC1B, POF1B, POFUT1, POLA2, POLR1B, POLR1D, POLR1G, POLR2K, POLR3GL, POMP, POP4, POU4F1, PP2D1, PPIH, PPM1A, PPM1K, PPP1R26, PPP1R3A, PPP1R3B, PPP1R3E, PPP1R8, PPP2CB, PPP2R2A, PPP3CC, PPP3R1, PPP4R4, PPP6C, PRELP, PREP, PREX1, PRKAB2, PRKAR2A, PRKCA, PRKCB, PRKD1, PRKD3, PRKRIP1, PRLR, PRMT8, PROCA1, PRORP, PROX1, PROX2, PRPF4, PRPF40A, PRR15, PRR16, PSAT1, PSG6, PSIP1, PSMA1, PSMB2, PSMD11, PSME4, PSMG1, PSPC1, PSPH, PTCD1, PTMA, PTP4A2, PTPN5, PTPRA, PTPRU, PYGB, PYGO1, PYGO2, QKI, QRSL1, RAB11FIP2, RAB11FIP3, RAB14, RAB20, RAB22A, RAB2A, RAB3IP, RABEP1, RAG2, RAI2, RALGAPA2, RALGPS1, RANBP3, RANBP3L, RAPGEF1, RAPH1, RASAL2, RASIP1, RASL11B, RBL1, RBM12, RBM12B, RBM22, RBM25, RBM3, RDX, REPIN1, REPS1, RER1, RFC1, RFFL, RFTN1, RFX7, RGS14, RHOBTB1, RHOJ, RHOQ, RIC1, RICTOR, RIOK1, RIPOR1, RLF, RMI2, RNASEH2C, RND1, RND2, RNF121, RNF14, RNF141, RNF180, RNF7, RNPEPL1, RPA1, RPL27A, RPL38, RPL5, RPLP0, RPS11, RPS24, RPUSD3, RRBP1, RRP15, RRP36, RRP8, RSAD2, RSPO1, RTN1, RTN2, RTN4IP1, RTTN, RUBCN, RWDD2A, RWDD3, S100A9, SALL3, SAMD1, SAMD4A, SAMD9, SAMHD1, SAMM50, SARNP, SASH1, SCAF8, SCAI, SCAMP1, SCARB2, SCLT1, SCN2B, SCO1, SCRN3, SDAD1, SDCCAG8, SDHAF2, SDHC, SDK2, SDR16C5, SDR42E1, SEC14L3, SEC22A, SEC22B, SEC62, SELENOP, SERBP1, SERF2, SERP1, SERPINA1, SERPINA6, SFXN3, SGSM3, SH3BGRL, SH3GLB2, SH3PXD2A, SHANK2, SIAE, SIM2, SIRT5, SLC10A2, SLC13A1, SLC15A2, SLC15A4, SLC16A14, SLC16A6, SLC17A5, SLC18A2, SLC19A1, SLC22A23, SLC25A16, SLC25A21, SLC25A23, SLC25A28, SLC25A36, SLC25A37, SLC25A4, SLC25A45, SLC25A46, SLC25A51, SLC26A2, SLC2A2, SLC34A2, SLC35E1, SLC36A1, SLC38A2, SLC39A8, SLC39A9, SLC41A1, SLC44A5, SLC49A3, SLC4A2, SLC5A3, SLC6A15, SLC6A6, SLC6A8, SLC7A8, SLC8A1, SLF2, SLIT2, SLITRK5, SLK, SLU7, SMARCA2, SMARCA4, SMARCC1, SMG5, SMG6, SMIM10L1, SMIM19, SMOX, SMYD3, SNCG, SNF8, SNIP1, SNN, SNRK, SNRNP48, SNRPA, SNRPE, SNTG1, SNW1, SNX14, SNX18, SNX2, SNX3, SNX33, SOAT1, SOCS5, SORBS2, SOS2, SOSTDC1, SOX10, SOX6, SOX7, SOX9, SP3, SPAG11A, SPATA18, SPATA21, SPATA22, SPATS2, SPCS3, SPEN, SPIN3, SPIN4, SPIRE1, SPOUT1, SPTBN4, SPTY2D1, SRD5A1, SRF, SRGAP1, SRI, SRP19, SRP72, SRPX2, SRSF1, SRSF10, SS18, SST, SSX2IP, ST3GAL3, ST6GAL2, STAMBPL1, STARD5, STAT5B, STC1, STEEP1, STK11, STK24, STK35, STMN1, STMN4, STOX2, STPG1, STS, SUB1, SULT1E1, SUPT6H, SUPT7L, SURF1, SUSD4, SUV39H2, SYCE1L, SYCP2L, SYK, SYNCRIP, SYNJ2, SYT1, SYT11, SYT14, SYTL2, SYTL4, TAB1, TAC1, TAC4, TACC1, TACR1, TAF1L, TAF2, TAF3, TAF9B, TAFA5, TAGLN2, TAOK2, TARS1, TATDN3, TAX1BP1, TBC1D1, TBC1D13, TBC1D17, TBC1D7, TBL1XR1, TBX3, TCERG1, TCF12, TCF3, TCHP, TCTN2, TENT2, TERF1, TET2, TFE3, TFEB, TFG, TGFA, THAP6, THBS1, THOC2, THRA, THSD7A, THTPA, THUMPD3, TIMM22, TIMM23, TIMM44, TIMM8A, TIRAP, TLL1, TLR8, TM2D2, TM4SF1, TMCC1, TMEFF2, TMEM106C, TMEM107, TMEM121, TMEM161B, TMEM167B, TMEM168, TMEM184B, TMEM209, TMEM273, TMEM41A, TMEM59, TMEM65, TMEM68, TMEM97, TMOD3, TMPRSS3, TMPRSS4, TNNI3K, TNRC6C, TOM1L2, TOP2A, TOP3B, TOR1AIP1, TOX, TP53BP1, TPM1, TPO, TPPP, TRAF3IP2, TRAF3IP3, TRAF7, TRAK2, TRAP1, TRAPPC13, TRD, TREML1, TRIM27, TRIM45, TRIM50, TRIQK, TRIR, TRMT10B, TRMT5, TRMT61B, TRPS1, TRUB1, TSG101, TSPAN5, TSPAN9, TSPYL4, TSPYL6, TTC17, TTC38, TTF2, TTLL12, TUBG2, TUBGCP3, TUBGCP5, TUSC3, TUT7, TXNDC12, TXNDC15, TXNDC9, TYW5, U2AF2, UBA6, UBAP2L, UBASH3B, UBE2D4, UBE2R2, UBN2, UBQLN4, UBXN2B, UEVLD, UFL1, ULK2, UNC119, UNC13C, UNG, UPRT, UQCR11, USP13, USP15, USP19, USP25, USP53, UTP23, VAMP2, VASH1, VEGFA, VHL, VIL1, VLDLR, VPS25, VSTM4, VTI1A, VWA7, WDFY4, WDR46, WDR48, WDR62, WDR70, WFIKKN2, WHAMM, WIPF3, WNK1, WWC1, XAGE3, XYLB, YIF1A, YME1L1, YOD1, YWHAQ, YWHAZ, ZBED5, ZBTB1, ZBTB21, ZBTB24, ZBTB4, ZBTB49, ZC3H11A, ZC3H15, ZC3H3, ZC4H2, ZCCHC17, ZDHHC19, ZDHHC24, ZDHHC3, ZFAND6, ZFTRAF1, ZFYVE16, ZNF107, ZNF12, ZNF133, ZNF138, ZNF148, ZNF157, ZNF212, ZNF219, ZNF223, ZNF23, ZNF230, ZNF24, ZNF254, ZNF267, ZNF280A, ZNF3, ZNF302, ZNF32, ZNF326, ZNF329, ZNF384, ZNF385D, ZNF443, ZNF449, ZNF503, ZNF514, ZNF567, ZNF57, ZNF580, ZNF592, ZNF667, ZNF688, ZNF7, ZNF706, ZNF710, ZNF79, ZNF805, ZNF831, ZNF839, ZNF846, ZNF850, ZNF91, ZPR1, ZSCAN12, ZSCAN20, ZUP1, ZZZ3
